Paper: PMC9245396
Source: Rummagene, which extracts columns of genes from supplementary tables. Genes are given as human symbols even where the study used another organism, and not in the table's order.

Column: mmc4.xlsx-317-genes-differentially-expres-Genes_differentially_expressed_GSE147507
Caption: Multimedia component 4
Genes (304): C1R, ANGPTL4, HYI, NEDD9, FAT2, NANOS1, PDK4, CCL20, SULT1C2, SGPP2, HDGF, PDGFB, CLCA2, SERPINB2, FLNB, FDPS, BID, EHD1, KRT23, MAF, MYLK, CRCT1, BCL2A1, VAV3, RELB, MAP7D2, MMP1, SEMA7A, TNFRSF10A, FOSL1, NRCAM, KRT75, ITGA5, IL1A, PPP1R11, TUBA1C, PI3, PDCD4, PARP9, SERPINB1, IFITM3, IFI6, LIF, ALDH3A1, DST, STAT5A, DTX2, CCDC14, RAB15, MICAL2, MAP3K8, TP53INP1, ACACA, MYEOV, VNN1, CYP27B1, RHCG, MN1, CLIC1, SOX6, VTCN1, MX2, S100P, IL32, INHBA, CXCL3, TNFAIP2, MRGPRX3, EXTL2, EPSTI1, TNIP1, NELFE, HELZ2, IRAG2, SPC25, FGF1, HEPHL1, FAM3C, P2RY6, MXRA5, PRODH, RHOF, NFKBIZ, CXCL8, PROS1, SAMD4A, TYMP, PLAT, TSC22D3, IFI44, SAA2, FEZ1, CALML3, SACK1A, NFKB2, SPRR2D, PPP1R15A, PLAU, TFCP2L1, BCL3, RAD17, BIRC3, NID1, XDH, CES1, SUSD6, CXCL14, SERPINB13, ADD3, PTGS2, THBD, GABBR1, KRT6B, SPRR2A, BPGM, TUBA4A, NPIPB9, TUBA1A, BST2, COL8A1, IRF2BPL, CD109, SAMHD1, SERPINA3, IL6R, BMP2, PPARGC1A, PBX1, CSF2, RND1, DTX3L, RPL36A, FAM167A, CXCL1, VARS1, SAA1, TRAF3, NFKB1, CDH10, SOD2, NEURL1B, CTSH, SMTN, CFB, NR2F2, PTPRQ, SAA4, ITGB3, RAD54B, TRIML2, PRDM1, IFITM1, PLAUR, STAT1, ZC3H12A, RHOV, IER3, IRF9, SAA2-SAA4, TNFAIP3, TGM2, PLSCR1, PTPRZ1, WWC1, IFITM10, BLNK, ZSWIM4, KCTD11, F3, PINLYP, MX1, CXCL16, HSD11B1, FXYD5, IL6, ADRB2, G0S2, CDC42EP2, ALOX15B, IRAK2, CXCL2, IL7R, GULP1, ATG9B, NFKBIA, IL36G, ENDOD1, SLITRK6, ACTN1, ICAM1, SPRR2F, LCN2, TMT1A, OLFML2A, ASS1, KRT17, C1QTNF1, ZNF488, PDZK1IP1, POU2F2, CNGB1, DBP, DDIT4L, NCCRP1, ZBED2, IFI27, SLC6A14, FKBP5, KCNMA1, SPTLC3, HCAR3, DUSP10, EPHA2, TGM1, TNC, CREG2, LDLR, PTAFR, IVL, PCDH7, STC1, IRF7, PARP12, PLA2G4E, PGLYRP4, CSTB, NCF2, GPNMB, IDI1, NT5DC3, MUC4, KRT4, CKAP2, PADI3, S100A9, C3, GJB2, TUBB4B, PRSS23, EFCAB7, TCF4, TCN1, KRT78, MAFF, SESN3, DEK, MMP9, ANXA3, CXCL5, OAS1, GBP5, ZCCHC10, ETS1, PALMD, STON1, IFIH1, IFI44L, S100A7, RBM20, SPRR2E, TLR2, S100A12, RAB30, CPA4, S100A8, SLC25A37, EDN1, PRELID1, SLPI, IKBKE, CSF3, PBX2, EFNA1, RFTN1, CXCL6, DUSP4, KYNU, HBEGF, OAS2, CD86, VEGFA, LAMB3, ALDH1A3, KRT24, XAF1, FSCN3, TNFSF14, SPARC, OAS3, CDCP1, AQP3, HAS3, EPHA4, LGALS7, CYP2B6, TUBB3, RAB7B, DRAM1, SOCS3, OTUB2, CDA, KRT15, ADAM8, IL1B

Column: mmc4.xlsx-Genes-targeted-by-IM-Genes_Targated_By_Indomethacin
Caption: Multimedia component 4
Genes (84): VTCN1, MYLK, COL8A1, NEURL1B, FOSL1, KCNMA1, NANOS1, CSF2, ANXA3, IFITM1, CDC42EP2, BIRC3, SERPINA3, PLAT, ACTN1, PLAU, MMP9, THBD, TMT1A, BCL2A1, CXCL5, IFI27, NFKBIA, ICAM1, RHOV, PPP1R15A, FKBP5, PALMD, NRCAM, RPL36A, SAA1, IRF9, C1R, BID, TUBA1A, HSD11B1, F3, SEMA7A, ADD3, EPHA4, IL6, CTSH, CXCL3, IFITM3, NR2F2, GPNMB, C1QTNF1, MXRA5, FXYD5, NFKB1, PPARGC1A, DST, STC1, OTUB2, ANGPTL4, LDLR, XDH, TUBB3, STAT1, SOD2, PDK4, G0S2, TUBA1C, IL1B, CFB, SAMHD1, CXCL8, ALDH1A3, FLNB, CXCL2, IL1A, EDN1, PTGS2, INHBA, MAFF, OLFML2A, IER3, VEGFA, ITGA5, RAD54B, RAB7B, NEDD9, TLR2, CXCL14
